Paper: PMC12039056
Source: Rummagene, which extracts columns of genes from supplementary tables. Genes are given as human symbols even where the study used another organism, and not in the table's order.

Column: 13148_2025_Article_1869.nxml-Table_4-Gene
Genes (6): ADARB2 FLT4 LACTBL1 PTGER1 RELB TNFRSF14

Column: 13148_2025_1869_MOESM2_ESM.xlsx-TableS1-Unnamed_4; 13148_2025_1869_MOESM2_ESM.xlsx-TableS2-Unnamed_3
Genes (13): ADARB2 DACT2 FLT4 LY6E MATK OPLAH PAX7 PCNT PLCB3 RELB VAX1 WDR20 ZBTB7B

Column: 13148_2025_1869_MOESM2_ESM.xlsx-TableS3-Unnamed_5
Genes (26): ABR ADARB2 AP1B1 BICD2 CCDC61 DNAAF5 FGF12 FLT4 HS3ST2 KANK3 LACTBL1 LY6E NAV1 NFATC1 OPLAH PLEC PLIN5 PTGER1 RELB RPN1 TNFRSF14 TRIM14 ZBTB46 ZBTB7B ZFHX4 ZFPM1
